Paper: PMC2248175
Source: Rummagene, which extracts columns of genes from supplementary tables. Genes are given as human symbols even where the study used another organism, and not in the table's order.

Column: 1471-2164-9-10.nxml--Gene_1
Caption: divided by the ratio obtained for the mitochondrial ribosomal DNA (mt-rDNA; mtSSU + mtLSU; **2**)  Estimates of gene specific variation related to the mitochondrial ribosomal DNA gene regionND1ND2ND3ND4LND4ND5N6COICOIICOIIIA6A8Cyt BCR 5tRNASSULSUSSU + LSU
Genes (11): MT-ND3, TWF1, MT-CO1, SEMA4D, MT-ND4, MT-CO3, MT-ND1, MT-ND4L, MT-ND2, MT-ND5, MT-CO2
